Paper: PMC6559957 (part 1 of 2)
Source: Rummagene, which extracts columns of genes from supplementary tables. Genes are given as human symbols even where the study used another organism, and not in the table's order.

Column: 41598_2019_44600_MOESM5_ESM.xlsx-Group2-VS-Group1_differntial_mR-gene_name
Caption: Dataset 4
Genes (1160): A2ML1 AADAC ABCA12 ABCA2 ABCB9 ABHD1 ABLIM3 ACER1 ACSBG2 ACSM1 ACSM5 ACTA1 ACTC1 ACTN2 ACVR1B ADAM11 ADAM22 ADAMDEC1 ADAMTS1 ADAMTS14 ADAMTS15 ADAMTS17 ADAMTS18 ADAMTS8 ADAMTSL3 ADD2 ADGRB1 ADGRG1 ADGRG3 ADIPOQ ADRB1 AFAP1 AFDN AFF1 AFMID AGR2 AGTR2 AHSP AK8 ALAS2 ALDH1A1 ALDH1L2 ALDH3B2 ALOX12B ALOXE3 ALPK2 ALX4 AMPH ANGPT1 ANKFN1 ANKRD34A ANKRD35 ANKRD55 ANKRD6 ANKRD65 ANO2 ANO9 ANXA9 AOX1 AP1S3 APBA1 APCDD1L APOA1 APOBEC2 APOD AQP3 AQP4 AQP9 ARAP2 ARHGAP36 ARHGEF10L ARHGEF19 ARHGEF37 ARHGEF5 ARMC12 ART3 ASB5 ASIC4 ASPRV1 ASTN1 ASTN2 ATG4D ATP1B1 ATP1B4 ATP2A1 ATP2A3 ATP2B3 ATP6V0D2 ATP6V1B1 ATP6V1C2 ATP6V1G3 ATP8A2 B3GAT2 B3GNT7 B3GNT8 B4GALNT3 BAIAP2 BAIAP2L1 BARX2 BBOX1 BCAR3 BCCIP BCL6 BCL9L BEND6 BEX5 BGN BICDL2 BMP2 BMP3 BMP5 BMPER BNC1 BPIFC BSN BSPRY C17orf107 C1orf116 C21orf58 C22orf23 C3orf52 C3orf70 C6orf132 C7orf57 CA12 CA3 CA8 CABS1 CACNA1D CACNA1E CACNA2D3 CACNG1 CADM1 CALB2 CALCR CALN1 CAMK1G CAMK2B CAMK4 CAMSAP3 CAPN12 CARMIL1 CASKIN1 CASP14 CASQ2 CASZ1 CAVIN4 CBLN2 CCDC141 CCDC154 CCDC158 CCDC170 CCDC187 CCDC80 CCDC88B CCER2 CCN1 CCN2 CCN5 CCR3 CD164L2 CD177 CD1E CD2 CD207 CD22 CD244 CD3G CD55 CD74 CD8B CDC42BPG CDC42EP3 CDH1 CDH10 CDH11 CDH12 CDH17 CDH20 CDH6 CDH7 CDHR2 CDO1 CELSR1 CELSR2 CEMIP CEP295NL CERS6 CFAP57 CFAP61 CFD CFI CHGA CHN1 CHRM2 CHRNA1 CHRNA3 CHST2 CIITA CIMIP4 CKM CLCA1 CLDN1 CLDN8 CLEC10A CLEC4F CLEC5A CLEC7A CLSTN3 CLVS2 CMTM2 CNFN CNN1 CNTFR COCH COL17A1 COL1A1 COL1A2 COL21A1 COL22A1 COL23A1 COL24A1 COL28A1 COL5A3 COL6A5 COL6A6 COL7A1 CORO1A COX6A2 CPA3 CPA4 CPA5 CPAMD8 CPXM2 CPZ CR2 CRABP1 CRACDL CREB3L4 CRIPTO CRISPLD1 CRISPLD2 CRNN CROCC CRYM CSF2RB CSF3R CSMD2 CSMD3 CSPG4 CSRP3 CSTA CTHRC1 CTNNAL1 CTXN3 CUBN CXCL11 CXCL13 CXCL16 CXCR4 CYB5R2 CYFIP2 CYP24A1 CYP26B1 CYP4B1 CYTL1 DAB1 DAPL1 DBNDD2 DBP DCHS2 DDAH1 DDR1 DGKB DGKG DHRS3 DLGAP3 DLL1 DLX3 DMKN DNASE1L3 DNPH1 DOC2A DOCK3 DOP1B DPEP1 DPEP2 DPEP3 DPF1 DPP10 DRAXIN DSC1 DSG1 DTNA DUSP4 DYDC2 DYNC2I1 DYRK3 DZIP1L EBI3 ECRG4 EDAR EDN1 EEF1A2 EFEMP1 EGFL6 EGR3 EHF ELAPOR1 EMILIN2 EMILIN3 EML5 EMP2 ENDOU ENPEP ENTREP1 EOMES EPB41L4B EPCAM EPDR1 EPHA5 EPHA8 EPHB6 EPHX1 EPN3 ERC2 ESYT3 ETV4 F13A1 F2RL1 FA2H FABP3 FABP5 FAM117A FAM124A FAM167A FAM169A FAM177B FAM178B FAM180A FAM227A FAM53B FAR2 FAT2 FBN2 FBXO32 FCER1A FCGBP FCMR FFAR4 FGD2 FGD3 FGF17 FGF18 FGF19 FGF20 FGFBP1 FGFR3 FGL1 FHAD1 FIBIN FN1 FOXA1 FOXB1 FOXD2 FOXI3 FOXN1 FOXO1 FOXO6 FOXP4 FRAS1 FREM2 FRMPD1 FRZB FZD1 G0S2 GABBR2 GABRA3 GABRA4 GABRB2 GABRQ GADD45G GADL1 GALNT8 GALR1 GAP43 GASK1B GATA3 GBA3 GBGT1 GCHFR GCSAML GDF10 GDF2 GDPD5 GFRA1 GGT6 GHR GJB5 GJB6 GJD2 GLDC GLI1 GLI2 GLIS1 GLIS3 GLT1D1 GPAT3 GPR137C GPR75 GPRC5B GRB14 GRHL2 GRIA3 GRIA4 GRIK3 GRIN2C GRIP1 GSDMA GSE1 GUCY1A2 HACD4 HAPLN1 HAPLN3 HBM HCAR1 HCN1 HCRTR2 HDC HDHD3 HEMGN HERC5 HES5 HEYL HGF HHIP HHLA2 HIVEP2 HJV HLA-DRA HMCN2 HMOX1 HOXC13 HPN HR HRC HS3ST1 HSD11B2 HSD17B11 HSPA4L HTR1F HTR2A HTR4 HTR7 HTRA3 ICAM1 IFI44 IFI44L IFIH1 IFIT1 IGF2BP1 IGIP IGSF10 IGSF21 IGSF5 IL13RA2 IL16 IL17RE IL1A IL1R1 IL1RAPL2 IL20RB IL2RG IL33R IL36RN INHBA INKA2 INSIG1 INSYN2B IQCJ IRAG1 IRS4 IRX4 ISG15 ITGA3 ITGA8 ITGAX ITGB4 ITGB6 ITIH5 ITPRID1 JADE2 JAKMIP2 KANK4 KCNA1 KCNC4 KCND3 KCNG4 KCNH2 KCNH7 KCNH8 KCNIP1 KCNIP2 KCNIP3 KCNJ3 KCNK2 KCNN2 KCNS3 KCNT2 KCNV1 KCTD16 KDF1 KERA KHDRBS3 KIAA1549L KIAA1671 KIAA1755 KIF12 KIF17 KIF1A KIF26B KIF5A KIF5C KIRREL2 KLF17 KLF5 KLF9 KLHDC8A KLHL1 KLHL25 KLHL31 KLHL40 KLHL41 KLK1 KLK10 KLK11 KLK12 KLK8 KLRG2 KRT1 KRT14 KRT32 KRT40 KRT75 KRT77 KRT79 KRT85 LAMA5 LAMB3 LAMC2 LAMC3 LARGE2 LAT LBH LCTL LDB3 LDLRAD4 LEPR LGALS12 LGALS3BP LGI1 LGI3 LGR4 LGR5 LHX2 LHX6 LIMD1 LINGO2 LIPI LITAF LIX1 LLGL2 LMNTD2 LMO1 LMO3 LMO7 LMOD1 LMOD2 LMOD3 LMTK1 LMTK3 LMX1A LOXL4 LRP4 LRRC15 LRRC2 LRRC36 LRRC3B LRRC72 LRRN1 LRRTM2 LRRTM3 LRTM1 LSAMP LTB4R LTBP3 LURAP1L LUZP2 LYPD3 MAGI1 MAP2K6 MAP7 MAPK13 MARVELD2 MASP1 MATK MATN2 MATN4 MB MCEMP1 MDGA1 MDGA2 ME1 MEDAG MEGF10 MEGF6 MEIOC MEST MFAP3L MFAP4 MFSD2A MFSD6 MLLT3 MMP19 MMP27 MMP7 MMRN1 MOK MOV10L1 MPEG1 MPP2 MPP3 MS4A13 MS4A2 MT-CO1 MT-ND1 MT-ND2 MT-ND6 MTCL1 MTCP1 MTUS1 MTUS2 MX2 MYB MYBPC1 MYBPH MYCN MYF5 MYF6 MYH14 MYH15 MYH2 MYH3 MYH7 MYH8 MYL1 MYL11 MYL2 MYL3 MYL4 MYLK2 MYO18B MYOG MYOM1 MYOM2 MYOT MYOZ2 MYPN MYRF MYRFL N4BP3 NCALD NCAN NCF1 NCKAP5 NCOR2 NDNF NEB NEFH NEFL NEFM NES NFE2L3 NFIX NHS NIPAL1 NLRC5 NMRK2 NOD2 NOG NOTCH1 NOTCH3 NOX5 NOXA1 NPRL3 NPTX1 NPTX2 NR1D1 NRAP NSMF NT5E NTN3 NUAK1 NXPE4 NXPH2 NXPH4 NYX OCA2 OPCML OPLAH OPTC OTOA OTOR OVCH1 OXER1 P4HA3 PADI3 PAH PALM3 PAM PANX3 PAPLN PAPPA PAPPA2 PARD6B PARP10 PCDH10 PCDH18 PCDH9 PCSK6 PDE1B PDE1C PDE7B PDGFA PDGFRL PDLIM3 PDZD7 PEG10 PGF PGLYRP2 PGM5 PHACTR3 PHEX PHYH PI16 PIK3C2G PIK3CB PIK3R5 PIMREG PIRT PITPNM3 PKP3 PLA2G2F PLA2G3 PLA2G4F PLAT PLB1 PLCE1 PLCH1 PLCH2 PLCL1 PLD1 PLEC PLEK2 PLEKHA6 PLEKHA7 PLEKHG6 PLEKHN1 PLIN4 PLOD2 PLPP3 PLPP4 PLPPR5 PLTP PLXDC1 PLXNC1 PMEPA1 PMP22 PNLIPRP3 PNPLA1 POSTN POU2AF2 POU2F3 PPFIBP2 PPIP5K1 PPP1R13L PPP1R26 PPP1R3A PPP1R3C PPP2R2C PRDM1 PRLR PRND PROM2 PRR15L PRR32 PRSS21 PRSS35 PRSS57 PRUNE2 PSAT1 PSD4 PSORS1C2 PSPH PTCH1 PTCH2 PTGER2 PTGER3 PTGES PTGIS PTHLH PTK2B PTK6 PTN PTPN14 PTPN22 PTPRD PTPRF PTPRO PTPRU PTX3 PTX4 PURA PYGM QRICH2 RAB11FIP4 RAB15 RAB17 RAPGEFL1 RARB RARG RASD1 RASGEF1B RASL10A RASL11B RASSF10 RBBP8NL RBP4 RCC2 RCSD1 RDH12 REEP4 REEP6 RELN RERG RET RFX2 RGS1 RGS13 RGS14 RGS17 RGS2 RGS22 RHPN2 RIC3 RIMS3 RIN1 RNASE13 RNF112 RORC ROS1 RP1L1 RSPH1 RTN4RL1 RUNX1 RXFP2 RXFP3 RXRA S100A12 SACK1A SACK1B SACK1C SACK1F SACK1G SAMD11 SAMD12 SAMD5 SAMSN1 SARM1 SBSN SCARA5 SCG5 SCN1A SCN2A SCN4A SCNN1A SCNN1G SCUBE3 SDR9C7 SEC14L6 SEL1L3 SELE SEMA3C SEMA3E SEMA3G SEMA4A SEMA5B SEMA6A SERPINA1 SERPINA12 SERPINB12 SERPINE1 SERTAD4 SFRP1 SFRP4 SFTPC SGPP2 SH3BP2 SH3GL2 SH3GL3 SH3GLB2 SH3TC2 SHANK1 SHC2 SHC3 SHF SHISA3 SHOC1 SHROOM1 SIM1 SIPA1L1 SIPA1L3 SIX1 SLC14A1 SLC16A11 SLC16A9 SLC17A4 SLC17A6 SLC1A3 SLC1A6 SLC22A16 SLC22A5 SLC24A3 SLC24A4 SLC26A3 SLC26A7 SLC34A2 SLC34A3 SLC35F3 SLC35G1 SLC38A4 SLC39A8 SLC45A3 SLC4A1 SLC4A11 SLC4A9 SLC5A1 SLC5A8 SLC6A2 SLC9A7 SLCO2A1 SLCO3A1 SLIT1 SLITRK3 SMPX SMYD1 SNAP91 SNCB SNCG SNX18 SOBP SORCS1 SORCS3 SORL1 SOST SOSTDC1 SOWAHA SOX10 SOX2 SOX5 SOX9 SPHK1 SPINK4 SPINK6 SPINK7 SPINK9 SPINT1 SPN SPOCK1 SPOCK2 SPP1 SPRR3 SPTBN2 SPTBN5 SRGN SSC5D SSH3 SSTR2 ST6GAL2 STAB2 STAC2 STAC3 STC1 STK32C STOML3 STX19 STX1A STXBP2 STXBP5L SULF1 SULF2 SULT1E1 SULT2B1 SV2A SYBU SYNPO SYPL2 SYT1 SYT13 SYTL3 TAC1 TACR1 TAFA4 TAGLN3 TCAP TCF15 TECRL TEKT3 TENM1 TENM2 TES TESPA1 TEX12 TEX26 TFAP2A TFAP2B TFAP2C TFPI TGFB2 TGFBI TGM3 TH THBD THBS1 THBS2 THEMIS THSD7B TIAM1 TIGAR TJP3 TLE1 TLL2 TLN2 TM4SF5 TMEFF2 TMEM100 TMEM102 TMEM114 TMEM119 TMEM178A TMEM200A TMEM207 TMEM244 TMEM255A TMEM35A TMEM37 TMEM59L TMEM74 TMPRSS2 TMPRSS4 TNC TNFAIP6 TNFRSF11A TNFRSF11B TNFRSF12A TNFRSF18 TNFSF10 TNIP3 TNMD TNNC1 TNNC2 TNNI2 TNNT1 TNNT3 TNR TNS4 TOGARAM2 TOPAZ1 TP63 TP73 TPPP TPPP3 TPRG1 TREM2 TRH TRHDE TRHR TRIM10 TRIM36 TRIM55 TRIM62 TRPC3 TRPC4 TRPS1 TRPV4 TRPV6 TSHZ3 TSKS TSPAN33 TSPEAR TTC24 TTC7A TTLL10 TTLL9 TUBAL3 TUBB3 TXLNB UBASH3B UNC45B UNC5A UNC5C UNC5D VASH2 VAT1L VDR VGLL1 VGLL2 VILL VIM VIT VSIG2 VSTM2A VSTM2L VTCN1 VWA2 VWCE WDR17 WDR27 WFDC1 WFDC2 WFIKKN2 WIF1 WNK2 WNK4 WNT10A WNT16 WNT3 WNT4 WNT5A WNT5B WSCD2 XIRP2 XKRX XYLT1 ZBTB20 ZBTB7C ZDBF2 ZFHX2 ZG16 ZHX2 ZIC3 ZMIZ2 ZMYND15 ZNF169 ZNF185 ZNF365 ZNF385C ZNF469 ZNF804A ZP2

Column: 41598_2019_44600_MOESM5_ESM.xlsx-Group3-VS-Group2_differential_m-gene_name
Caption: Dataset 4
Genes (1658): A1CF A2ML1 AADAC AADACL3 ABCA10 ABCA12 ABCA6 ABCA9 ABCB11 ABCC11 ABCG1 ABHD5 ABLIM2 ABLIM3 ABRA ABTB2 ACACA ACACB ACAN ACE ACER1 ACHE ACP3 ACP7 ACSBG1 ACSL1 ACSL5 ACSM1 ACSM3 ACSM5 ACSS2 ACTA1 ACTA2 ACTBL2 ACTC1 ACTG2 ACTL6B ACTL8 ACTN2 ACTN3 ACTRT3 ACVR1C ACYP2 ADA ADAM12 ADAM32 ADAMTS13 ADAMTS15 ADAMTS17 ADAMTS4 ADAMTS7 ADAMTS8 ADAMTSL2 ADAMTSL3 ADCY2 ADCY7 ADCYAP1R1 ADD2 ADGRB2 ADGRF4 ADGRG1 ADGRG7 ADGRV1 ADIG ADIPOQ ADIPOR2 ADIRF ADM ADORA1 ADRA1A ADTRP AFAP1L1 AFAP1L2 AGAP2 AGT AHNAK2 AHRR AK1 AK4 AK8 AKAP6 AKR1D1 ALB ALDH1A2 ALDH1L1 ALDH3A1 ALDH3B2 ALDOA ALDOB ALOX12B ALOX15B ALOXE3 ALPK2 ALPK3 AMBN AMBP AMPD1 AMPD3 ANGPT1 ANK1 ANKRD22 ANKRD23 ANKRD31 ANKRD33B ANKRD35 ANKRD55 ANKRD66 ANO3 ANO4 ANXA9 AOX1 AP1M2 APCDD1L APOB APOBEC2 APOC3 APOD APOH AQP3 AQP4 AQP5 AQP8 AQP9 AREG ARHGAP28 ARHGAP31 ARHGAP36 ARHGEF16 ARL4D ARPP21 ARSH ART3 ARX ASB13 ASB15 ASB2 ASB5 ASB9 ASGR2 ASPRV1 ASS1 ASZ1 ATAT1 ATG9B ATOSA ATP10B ATP12A ATP13A4 ATP13A5 ATP1B4 ATP2A1 ATP4A ATP6V0A4 ATP6V0D2 ATP6V1B1 ATP6V1C2 ATP8A2 ATRNL1 AVEN AWAT1 AWAT2 AZGP1 B2M B3GALT1 B3GNT3 B3GNT7 BAMBI BATF2 BCAS1 BCL11B BDNF BEND4 BEND5 BEST3 BFSP2 BGN BHLHE40 BHMT BICDL2 BMP2 BOLL BPGM BPIFB2 BPIFB6 BPIFC BRINP3 BRSK1 BST1 BTC BTNL9 C10orf71 C15orf62 C16orf89 C17orf67 C1QTNF12 C1QTNF6 C1R C1S C1orf116 C1orf146 C1orf198 C20orf96 C3orf52 C3orf80 C5orf46 C6 C6orf132 C6orf141 C6orf15 C8A C8B C8orf34 C9 CA11 CA2 CA3 CA6 CACNA1E CACNA1S CACNA2D3 CACNB1 CACNG1 CACNG6 CADM3 CADPS CALCR CALHM5 CALML5 CAMK2A CAMK2B CAMSAP3 CAPN12 CAPN3 CAPN8 CAPSL CARNS1 CARS1 CASP14 CASQ1 CASQ2 CAST CASZ1 CATSPERT CAV3 CAVIN4 CBARP CBLB CBLN4 CCDC141 CCDC170 CCDC190 CCDC197 CCDC3 CCDC89 CCER2 CCL14 CCL16 CCL2 CCL26 CCL8 CCN2 CCNJL CD101 CD200 CD22 CD248 CD274 CD300LG CD6 CD96 CDC20B CDC42EP1 CDH10 CDH11 CDH12 CDH15 CDH4 CDH6 CDH8 CDHR2 CDHR5 CDKL4 CDKN1A CDKN2AIP CDKN3 CDNF CDO1 CDS1 CDSN CDYL2 CEACAM16 CEACAM19 CEACAM20 CEBPD CELSR2 CERS4 CES3 CES4A CFAP184 CFAP45 CFTR CHD5 CHD7 CHMP4C CHPT1 CHRDL1 CHRNA1 CHRNB1 CHRND CHST1 CIDEA CIDEC CITED4 CKM CKMT2 CLCA4 CLCN1 CLCN4 CLDN10 CLDN14 CLDN17 CLDN4 CLDN8 CLEC2A CLEC4F CLIC5 CLMN CLNK CLSTN3 CLUL1 CLVS2 CMKLR2 CMTM2 CMTM4 CMTM8 CNGA3 CNN1 CNTFR CNTN2 CNTN3 CNTN4 CNTN5 CNTNAP1 CNTNAP4 COCH COL13A1 COL15A1 COL23A1 COL25A1 COL26A1 COL2A1 COL4A3 COL4A4 COL6A5 COL9A1 CORO6 CORT COX6A2 COXFA4L2 CP CPEB4 CPM CPS1 CPT1B CPXM2 CPZ CR2 CRABP1 CRABP2 CRACD CRAT CREG2 CRISPLD2 CRNN CRP CRTAC1 CRYAB CRYBA1 CRYBB2 CRYBG2 CSDC2 CSMD2 CSMD3 CSNK1E CSRP3 CST6 CSTA CT83 CTH CTSA CTSB CTSH CTSZ CTXN3 CUBN CUX1 CWH43 CXCL10 CXCL11 CXCL9 CYB561D1 CYB5R2 CYFIP2 CYP1B1 CYP27B1 CYP2B6 CYP2U1 CYP4B1 CYP4F22 CYP4X1 CYRIA DAPK2 DAPL1 DBI DBX1 DCHS2 DCST1 DCST2 DCT DCX DDAH1 DDIT4L DDO DEDD2 DEGS2 DENND11 DENND2D DEUP1 DGAT2 DGAT2L6 DHCR24 DHCR7 DHRS7C DHRS9 DHX58 DIO2 DIRAS3 DISP3 DKK1 DLGAP1 DLX1 DLX2 DLX3 DLX4 DMAC1 DMGDH DMKN DMRT2 DMTN DNAH2 DNAH5 DNASE1L2 DOK4 DPF3 DPYSL5 DRC1 DRC11 DSC1 DSEL DSG4 DTNA DTX3L DUSP1 DUSP14 DUSP2 DUSP26 DYNLT4 DYSF EBI3 ECE2 ECEL1 ECHDC1 ECI1 EDA2R EDAR EDIL3 EDNRB EEF1A2 EFHC2 EFHD2 EFR3B EGLN3 EGR3 EIF2AK2 ELAPOR1 ELF3 ELF5 ELL2 ELOVL1 ELOVL3 ELOVL4 ELOVL6 ELOVL7 EMB EMILIN1 EMILIN3 ENDOD1 ENDOU ENGASE ENO3 ENPEP ENPP3 ENTPD3 EPCAM EPDR1 EPGN EPHA1 EPHA5 EPHB1 EPHX3 EPS8L1 EPSTI1 ERAS ERBB3 ERBB4 EREG ERI1 ERICH2 ERICH4 ESM1 ESPN ESRRB ESYT3 ETNPPL EVA1C EYA4 F2 F2RL1 FA2H FABP3 FABP4 FABP5 FABP7 FABP9 FADS6 FAM167A FAM177B FAM184B FAM20A FAM221B FAR2 FASN FAT3 FBLN7 FBP1 FBP2 FBXO4 FCGBP FCHO1 FETUB FGA FGD3 FGF17 FGF18 FGF19 FGF21 FGF22 FGF5 FGFBP1 FGG FGL1 FGL2 FHL5 FMN1 FMO3 FNDC5 FNDC7 FOS FOSB FOXE1 FOXI3 FOXN1 FOXS1 FRK FRMD3 FRMPD1 FRZB FSD1 FUT1 FXYD2 FZD4 FZD5 G0S2 GABBR2 GABRA3 GABRB2 GABRB3 GABRP GADD45B GADL1 GALNT13 GALNT16 GALNT6 GALR1 GAN GAREM2 GASK1A GATA6 GATM GBP5 GC GCAT GCGR GCNT1 GDAP1 GDF10 GDF11 GFOD1 GHRHR GHSR GIPC2 GJB2 GJB4 GJB5 GJB6 GLDN GLIS1 GLIS3 GLP1R GLP2R GNA15 GNAL GNG4 GNMT GOLGA7B GPC2 GPLD1 GPR137C GPR155 GPR157 GPR37 GPR75 GPR83 GPRC5D GPX2 GRB7 GRHL1 GRIA3 GRID2 GRIN2B GRIP2 GRM7 GSDMA GSKIP GSS GYPC H2AJ HAL HAPLN1 HBEGF HEMGN HEPHL1 HERC5 HES5 HFM1 HHATL HIP1R HJV HKDC1 HMGCR HMGCS2 HMOX1 HOPX HOXA1 HOXA2 HOXA3 HOXC13 HOXC4 HOXC5 HOXC9 HOXD3 HPD HPGDS HR HRC HRG HS3ST2 HS3ST5 HSD17B13 HSD17B14 HSD17B2 HSD17B6 HSPA1B HSPA2 HSPA6 HSPB1 HSPB3 HSPB8 HTR4 HTR7 HUNK ICA1L ID1 ID3 IDE IER3 IFI44 IFI44L IFI6 IFIH1 IFIT1 IFIT2 IFIT3 IGF2BP1 IGF2BP2 IGFBP1 IL15 IL17B IL1A IL1R2 IL1RN IL20RA IL31RA IL36G IL36R IL36RN IL38 ILDR1 IMPA2 INKA2 INSIG1 IP6K3 IQGAP2 IQSEC3 IRF1 IRF5 IRF7 IRF9 IRS4 ISG15 ISG20 ITGA7 ITGA8 ITGA9 ITGAD ITGB1BP2 ITGBL1 ITK ITPRID1 JMY JPH1 JPH2 JUNB KASH5 KBTBD12 KCNA2 KCNA4 KCNA7 KCNB1 KCNE5 KCNH2 KCNH3 KCNH8 KCNIP1 KCNIP3 KCNJ5 KCNK12 KCNK2 KCNK7 KCNMA1 KCNMB1 KCNN1 KCTD4 KDM7A KERA KIAA0040 KIAA0930 KIF21B KIF5C KIFC3 KLC3 KLF15 KLF9 KLHL18 KLHL21 KLHL30 KLHL31 KLHL33 KLHL38 KLHL40 KLHL41 KLK1 KLK10 KLK11 KLK12 KLK13 KLK5 KLK6 KLK7 KLK8 KPRP KRT13 KRT14 KRT15 KRT23 KRT24 KRT25 KRT26 KRT27 KRT28 KRT32 KRT35 KRT36 KRT38 KRT39 KRT4 KRT40 KRT71 KRT72 KRT73 KRT74 KRT75 KRT77 KRT78 KRT79 KRT80 KRT82 KRT84 KRT85 KRTAP11-1 KRTAP15-1 KRTAP16-1 KRTAP24-1 KRTAP27-1 KRTAP3-1 KRTAP8-1 KY LAMA1 LAP3 LAYN LDAF1 LDB3 LETM2 LGALS1 LGALS12 LGALS2 LGALS3 LGALS3BP LGI2 LHFPL2 LIMK2 LIMS2 LINGO2 LIPE LIPG LIPH LIPK LIPM LMAN1L LMO7 LMOD2 LMOD3 LMX1A LONRF3 LOXL4 LPIN3 LPL LRP2 LRRC15 LRRC20 LRRC31 LRRC38 LRRC39 LRRC7 LRRC72 LRRC8C LRRC8E LRRIQ4 LRRN1 LRRN3 LRRTM1 LRRTM2 LRRTM4 LRTM1 LSMEM1 LTB LTBP2 LTF LUM LUZP2 LY6D LY6G6D LYG2 LYPD1 LYPD5 LYPD6 LYSMD2 MAB21L4 MACC1 MACROH2A2 MAFF MAGI2 MAL2 MALL MALRD1 MAMSTR MAOB MAP3K5 MAP3K6 MAP3K7CL MAP3K9 MAP6 MAP6D1 MAP7 MAP7D2 MAPK13 MAPKAPK3 MAPRE2 MAPT MAT1A MATCAP1 MATN1 MATN2 MATN4 MB MBNL3 MBOAT2 MC4R MC5R MCRIP2 MDK ME1 ME3 MEGF10 MEIS2 MEX3B MFAP3L MFSD12 MGLL MGP MID1IP1 MLIP MLKL MLXIPL MMP1 MMP16 MMP7 MOCOS MOV10L1 MPC1 MPP3 MPP4 MPZL3 MRAS MREG MRGPRF MSC MSMB MSR1 MSRB3 MSX1 MSX2 MT3 MT4 MTCL1 MTUS2 MUC13 MX1 MX2 MXD1 MYADML2 MYBPC1 MYBPC2 MYBPC3 MYBPH MYF5 MYF6 MYH1 MYH10 MYH11 MYH13 MYH14 MYH2 MYH3 MYH4 MYH7 MYH7B MYH8 MYL1 MYL10 MYL11 MYL2 MYL3 MYL4 MYLK MYLK2 MYMK MYO15B MYO18B MYO1D MYO3B MYO6 MYOCD MYOD1 MYOG MYOM1 MYOM2 MYOM3 MYOT MYOZ1 MYOZ2 MYOZ3 MYPN MYRF NALCN NALF2 NAV1 NAV3 NCALD NCAM2 NCAN NCCRP1 NDNF NDRG1 NEB NECTIN3 NECTIN4 NEFH NEK5 NETO2 NEU2 NFE2L3 NGF NHERF1 NIBAN3 NIM1K NIPAL1 NIPAL3 NIPAL4 NKPD1 NLGN3 NLRC5 NMRK2 NOS1 NOSTRIN NOTUM NOVA1 NOX4 NPC1 NPR1 NPTX2 NPTXR NR4A1 NRAP NRCAM NRG1 NRG2 NRN1 NT5C1A NTN1 NTN5 NTNG1 NTNG2 NUAK2 NUP210 NUPR1 OBSCN ODF4 OPCML OPTC OR8D2 OSGIN1 OSR1 OTOP2 OTOP3 OTUB2 P2RY1 PADI1 PADI3 PADI4 PADI6 PAEP PAGE4 PAH PANX3 PAPPA2 PAQR5 PAQR7 PARP10 PARP12 PARP14 PARP9 PATL2 PAX6 PAX7 PCARE PCDH1 PCDH7 PCDH9 PCK1 PCOLCE2 PCP4 PDCD1LG2 PDE1C PDE4C PDE4DIP PDE5A PDK4 PDLIM3 PDZK1 PDZK1IP1 PEBP4 PELI2 PELI3 PENK PERM1 PFKFB1 PFKP PGAM2 PGF PGLYRP2 PGLYRP3 PHC1 PHEX PHKG1 PHOSPHO1 PHYHIP PI15 PI16 PID1 PIEZO2 PIK3R3 PIK3R5 PITX2 PITX3 PIWIL3 PKP3 PLA2G2E PLA2G2F PLA2G4D PLA2G4E PLA2G5 PLA2G7 PLAAT1 PLAC8 PLAC9 PLAT PLB1 PLCB4 PLCD1 PLCD3 PLCG2 PLCXD2 PLEKHA4 PLEKHA7 PLEKHB1 PLEKHD1 PLEKHG4 PLEKHN1 PLEKHS1 PLIN1 PLIN4 PLIN5 PLK3 PLOD2 PLPPR3 PLXNA2 PMAIP1 PML PMP2 PNCK PNLIPRP3 PNPLA1 PNPLA3 PNPLA5 PODN PODXL2 POF1B POLN POLR3G PON3 POPDC2 POU2AF2 PPIF PPL PPM1H PPM1K PPP1R15A PPP1R1A PPP1R1B PPP1R27 PPP1R3A PPP2R1B PPP4R4 PRKAG3 PRLR PROCR PROM2 PROSER3 PRR16 PRR32 PRR9 PRRG4 PRSS22 PRSS27 PRSS56 PRSS57 PRSS8 PSMB8 PSMB9 PSORS1C2 PTAFR PTCHD4 PTER PTGDR2 PTGFR PTGIS PTH1R PTK6 PTPN6 PTPRE PTPRR PTX4 PVALB PYGM QPCT RAB11FIP1 RAB15 RAB25 RAB27A RAB29 RAB33A RAB37 RAB38 RABIF RAP1GAP RAP1GAP2 RAPGEF4 RAPSN RASEF RASGEF1C RASGRP2 RBM20 RBM24 RBP1 RBPJL RBPMS RCSD1 RDH12 RDH16 REEP6 RET RGS1 RGS16 RGS17 RGS2 RGS4 RGS6 RHBDF2 RHCG RHOD RHOH RIGI RIMS4 RIPOR3 RNF122 RNF125 RNF180 RNF207 RNF213 RNF39 ROBO2 RORA ROS1 RPL3L RPN1 RRAGD RSAD2 RTN1 RTN2 RTN4R RXRG RYR1 RYR3 S100A1 S100A12 S100A14 S100A2 S100A3 S100A5 S100A8 S1PR3 SACK1A SACK1C SACK1G SACK1H SAMD11 SAMD12 SAMD3 SAMD9 SATB1 SAXO1 SBSN SCD SCG3 SCN4A SCN9A SCNN1A SCNN1B SCNN1D SCP2D1 SCUBE1 SDCBP2 SDR16C5 SDR42E2 SDR9C7 SEC14L6 SELE SELENBP1 SEMA3A SEMA3D SEMA6D SEMA7A SERINC2 SERPINA12 SERPINA6 SERPINB10 SERPINB12 SERPINB13 SERPINB5 SERPINB7 SERPINC1 SERPINF1 SERPINF2 SERPING1 SERTAD1 SFN SFRP1 SFRP2 SFRP5 SFTPC SFXN5 SGCG SGPP2 SGTB SH2D4A SH2D5 SH2D7 SH3BGR SHFL SHISA2 SHROOM1 SIDT2 SIM1 SIX1 SIX2 SIX4 SLC10A6 SLC12A3 SLC13A2 SLC15A1 SLC15A3 SLC17A1 SLC17A9 SLC1A2 SLC1A3 SLC1A5 SLC20A2 SLC22A23 SLC22A4 SLC23A3 SLC24A2 SLC24A4 SLC25A34 SLC25A4 SLC26A9 SLC27A6 SLC28A3 SLC2A4 SLC30A1 SLC35G1 SLC36A2 SLC37A1 SLC37A2 SLC38A3 SLC39A2 SLC39A8 SLC40A1 SLC43A2 SLC44A4 SLC44A5 SLC45A3 SLC46A2 SLC47A1 SLC4A1 SLC5A1 SLC5A10 SLC5A12 SLC5A8 SLC5A9 SLC67A1 SLC6A12 SLC6A13 SLC6A14 SLC6A15 SLC6A17 SLC6A3 SLC6A4 SLC7A11 SLC7A5 SLC7A8 SLC8A2 SLC8A3 SLC9A2 SLC9A4 SLCO5A1 SLIT1 SLITRK1 SLITRK2 SLITRK4 SLURP1 SMARCA2 SMIM17 SMPD3 SMPDL3B SMPX SMYD1 SNAP25 SNAP91 SNCB SNED1 SNPH SNTA1 SNTG2 SOAT1 SORBS1 SOST SOWAHB SOX8 SP100 SP5 SPDEF SPHK1 SPINK4 SPINK5 SPINK6 SPINK7 SPINT1 SPIRE2 SPMAP2 SPNS2 SPRR3 SPTB SPTBN2 SPTBN4 SPTSSB SRGAP1 SRGAP3 SRMS SSPN ST14 ST8SIA1 STAC3 STARD5 STAT4 STBD1 STC2 STEAP3 STIM1 STK17A STK17B STMN3 STMN4 STOX1 STRIP2 SUGCT SULT1E1 SULT2B1 SUSD4 SYCP3 SYNE4 SYNGR2 SYNPO2 SYPL2 SYT10 SYT11 SYTL1 SYTL2 SYTL5 TACC2 TACR3 TACSTD2 TAGAP TAGLN3 TAP1 TAS2R4 TASL TBC1D30 TCAP TCEA3 TCF15 TCHHL1 TCN1 TCP11L2 TDRD6 TEC TECRL TEDC1 TEKT2 TEKT3 TEKT5 TENM1 TENT5A TENT5B TF TFAP2E TFCP2L1 TGFA TGFB2 TGM1 TGM2 TGM3 TGM5 TGM6 TGM7 THBS2 THEM6 THEMIS THRSP THSD1 TIMD4 TIPE3 TLE2 TM4SF1 TMC1 TMC7 TMC8 TMEFF2 TMEM151B TMEM176A TMEM178A TMEM182 TMEM184A TMEM202 TMEM215 TMEM229B TMEM233 TMEM238L TMEM26 TMEM35A TMEM38A TMEM40 TMEM51 TMEM52 TMEM54 TMEM59L TMEM62 TMEM79 TMEM86A TMOD1 TMOD4 TMPRSS11E TMPRSS11F TMPRSS2 TNC TNFRSF18 TNFRSF8 TNFSF10 TNFSF11 TNIP3 TNNC1 TNNC2 TNNI2 TNNT1 TNNT3 TNS4 TOX TPM2 TRABD TRARG1 TRIM10 TRIM21 TRIM25 TRIM54 TRIM55 TRIM63 TRIM72 TRPM2 TRPM8 TRPV3 TRPV6 TSPAN11 TSPAN2 TSPAN33 TSPEAR TTC9 TTLL7 TTYH1 TTYH2 TUBA4A TUBA8 TUFT1 TULP1 TWIST1 TWIST2 TXK TXLNB TXNRD1 UBA7 UBE2L6 UCHL1 UCP3 UFM1 UMODL1 UNC13C UNC45B UNC5B UNC5C UNC5CL UNC93A UPK1B UPP2 USH1G USP2 USP38 UTS2R VCAN VDR VGLL1 VGLL2 VGLL3 VIL1 VIPR1 VIPR2 VOPP1 VSIG8 VTCN1 VWA2 WDR25 WDR27 WFDC1 WFDC2 WNK2 WNT7A XAF1 XDH XIRP2 XKRX YBX3 YOD1 ZAN ZBP1 ZBTB7B ZDHHC2 ZDHHC21 ZFP36 ZIC1 ZIC3 ZIM2 ZNF157 ZNF185 ZNF296 ZNF536 ZNF684 ZNF750 ZNF804B ZNFX1 ZPBP
